Paper: PMC5420499
Gene lists read by software from the paper's tables and supplementary files (Rummagene). Names were converted to human gene symbols, whatever the organism studied; row order is not kept.

Column: v1.xml-Table_2-Unnamed_0
Genes (30): LYPD1 BTG1 GRN BIRC3 PHB1 VIP CD44 VWF SPP1 GRB2 ANKRD6 UBE2S HOXA3 SV2A CHEK1 PRL MSMB EGFR FLT3 ERCC5 RAB29 CC2D1A PIK3CA WDR1 BAG4 MAPK1 IL6ST CD4 BRCA1 NAIP
